Paper: PMC9822106 (part 146 of 178)
Source: Rummagene, which extracts columns of genes from supplementary tables. Genes are given as human symbols even where the study used another organism, and not in the table's order.

Column: pcbi.1010761.s009.xlsx-Fib_GEMs-V1136
Genes (17): ADCK1, EDEM1, ARL8B, PHF3, USP10, MB, UBE2W, GMIP, ZNF398, CENPB, C1QTNF3, SKIC3, B3GNT2, DNASE1, KDM5C, FAM184B, PAEP

Column: pcbi.1010761.s009.xlsx-Fib_GEMs-V1137
Genes (15): ORAI2, RAB1B, LAMC2, PUM1, CSF3, PLA2G6, PHACTR4, GNB4, SUCO, CRADD, C21orf91, PPP1R35, KIAA1958, SUZ12, NUP107

Column: pcbi.1010761.s009.xlsx-Fib_GEMs-V1138
Genes (19): MED15, SPMIP4, EDN1, NOL12, ZNF761, ESYT2, RAB20, SAMD8, CDC42EP4, ARID4A, TRAPPC10, ARK2C, PPM1L, PLAT, FBXO34, CCL23, GSK3B, POC1B, ST6GALNAC6

Column: pcbi.1010761.s009.xlsx-Fib_GEMs-V1139
Genes (16): ATP6V0A2, HACD1, TTYH3, PDE2A, SCPEP1, DPY19L3, ANKHD1, JADE1, RAP2C, CAPN3, NUP50, SH3TC1, ZFHX3, NUP107, KCNK6, KIF13A

Column: pcbi.1010761.s009.xlsx-Fib_GEMs-V1140
Genes (17): HNRNPUL2, UBXN7, PAFAH2, DIS3, GAB2, NAGA, ZNF582, SAMD4B, SLCO2A1, ZBED5, METTL16, CLDN14, SUSD6, EPB41, MAP4K4, UNKL, DBF4

Column: pcbi.1010761.s009.xlsx-Fib_GEMs-V1141
Genes (18): C3AR1, RRP12, TMEM116, GALNT2, MLLT11, SPMIP4, RRN3, SPRR1B, RPS6KB1, SRRT, DCUN1D1, NEXN, UMAD1, PKN2, WDR5B, FBXL20, FAM76A, RBM45

Column: pcbi.1010761.s009.xlsx-Fib_GEMs-V1142
Genes (17): ZBED4, C5orf63, SVIL, PMCH, GRAMD4, ECM1, PLA2G2A, SOCS1, UBR3, WASHC2C, PCGF3, AGFG2, MIA3, THAP7, CDC14A, GON4L, TMEM181

Column: pcbi.1010761.s009.xlsx-Fib_GEMs-V1143
Genes (16): PPP1R16B, JAM2, PDE12, RBM33, PRKCQ, APOA1, CD101, ZNF562, APOBEC3G, FSAF1, MAP7D3, TAF6L, XPA, SLC49A3, C3AR1, C1orf162

Column: pcbi.1010761.s009.xlsx-Fib_GEMs-V1144
Genes (15): AGAP6, OLFML3, RAB11FIP1, DRC8, ABR, C5orf63, STIM1, ZNF37A, SUPT3H, RUNX2, STMN1, ETFBKMT, STAM, CREBZF, CTSK

Column: pcbi.1010761.s009.xlsx-Fib_GEMs-V1145
Genes (16): SOCS1, UFL1, CD247, KRABD2, STN1, PDE4A, RBM33, ZNF776, CRIM1, ARL17B, FAM199X, GOLPH3, CXXC1, SNAI2, ESCO1, PTGIR

Column: pcbi.1010761.s009.xlsx-Fib_GEMs-V1146
Genes (18): EMSY, SPRR2A, MICAL3, DIPK2A, ASCL2, GNG2, PTGR3, GOLGA8A, CCNL2, ZNF275, GNLY, PANK3, KRT5, ZNF546, POMC, MORC3, F2RL3, STX17

Column: pcbi.1010761.s009.xlsx-Fib_GEMs-V1147
Genes (16): AVL9, ZNF506, MAML2, DNAJC27, LETMD1, LZTR1, VCL, AGA, RXRB, ZNF329, THAP12, PUS10, SPN, CTSO, SOCS7, ING3

Column: pcbi.1010761.s009.xlsx-Fib_GEMs-V1148
Genes (17): MIDEAS, CLK4, ABHD14A, KIAA0825, ABAT, PI3, NOL10, CABP4, GADD45G, IL4I1, PRR14L, CBX4, SQLE, FBLN1, SERPINB8, RIC1, GTF2IRD2

Column: pcbi.1010761.s009.xlsx-Fib_GEMs-V1149
Genes (16): MCOLN1, IPO8, POLD4, PUS7L, IGFBP4, EGR2, MTSS1, DBF4B, TXNDC11, GMIP, PHTF1, CD5, ZNF280D, AGFG1, TRIM8, LMOD3

Column: pcbi.1010761.s009.xlsx-Fib_GEMs-V1150
Genes (15): KLF8, PCOLCE, AGPAT3, P2RY11, KYAT1, ADCY4, ZNF517, EPM2AIP1, ATXN7, PCDH1, PGD, OSGEPL1, SAP30, KDM3B, ITGAX

Column: pcbi.1010761.s009.xlsx-Fib_GEMs-V1151
Genes (17): RAB37, PI4KA, CFP, PRKRIP1, BICC1, FHL3, SSH1, YOD1, TRABD2A, ETFDH, ADAMTS1, OGT, NUDCD3, EXOC2, GABRP, WDR59, C5orf63

Column: pcbi.1010761.s009.xlsx-Fib_GEMs-V1152
Genes (16): FABP5, FN1, CCL19, PUS7L, RNF41, INPP5B, PAQR6, IP6K1, ISG20L2, INSIG1, BTLA, CUX1, B3GNT5, KDM6B, DYNC2I1, RPS6KC1

Column: pcbi.1010761.s009.xlsx-Fib_GEMs-V1153
Genes (17): ITPR1, TUBGCP6, ATP8B4, GNG7, ZNF626, CDKN1C, ZSWIM1, VPS13A, FAM78A, SLC35A3, ZNF234, TENT5A, TMEM154, PRR7, KLHL36, RECQL, PRPS1

Column: pcbi.1010761.s009.xlsx-Fib_GEMs-V1154
Genes (18): AREL1, MT1F, MGST2, CDYL2, HGF, DYNLT2, RCHY1, PIK3CD, SORL1, NOTCH3, CCDC186, CHST15, ZNF143, ATP1B1, SBF1, MFHAS1, KRT1, AQP1

Column: pcbi.1010761.s009.xlsx-Fib_GEMs-V1155
Genes (18): EXOC3, RELCH, C5orf22, ZNF680, MTSS1, ZNF143, IGFBP4, OSGIN2, DLG1, MT2A, ZBTB35, USP21, CLN3, SAMD10, PTPRS, CACNB1, CCDC32, ACKR1

Column: pcbi.1010761.s009.xlsx-Fib_GEMs-V1156
Genes (16): GTSF1, CSNK1G3, DGKQ, MEMO1, HACD4, SF3A1, TMT1A, SMAD9, RSAD2, MYO6, PBX2, KCNE1, XPA, FRMD8, RNF146, ADIRF

Column: pcbi.1010761.s009.xlsx-Fib_GEMs-V1157
Genes (16): TTC9, PLCB2, ACER3, MEF2A, XRN1, PPFIBP1, NFKBIB, ZNF559, KCTD13, PIP4P2, ANO6, DSP, LETMD1, UNC119, PPP1R3F, ZKSCAN2

Column: pcbi.1010761.s009.xlsx-Fib_GEMs-V1158
Genes (15): TRAPPC11, RALGAPA1, GARIN2, FBXO28, ALG12, FHIP2A, TRMT10C, KLHDC10, IP6K1, C1orf174, AGAP6, ADGRF1, KIN, ANGPTL4, NRROS

Column: pcbi.1010761.s009.xlsx-Fib_GEMs-V1159
Genes (17): ZDHHC21, RNF111, FCRLA, FBLN7, ANKHD1, CDS2, ZBTB7B, HIVEP2, ASPSCR1, DXO, RFNG, SDR42E2, CASP10, MRE11, NCALD, TRAPPC11, COL6A3

Column: pcbi.1010761.s009.xlsx-Fib_GEMs-V1160
Genes (17): PCYT2, CAPN15, STAMBPL1, NPRL2, DICER1, IL13RA1, ZNF829, CHMP7, FBXO38, ACLY, ZNF569, GALNT10, FAM13A, SEPSECS, SLC6A16, CBLB, MIEF1

Column: pcbi.1010761.s009.xlsx-Fib_GEMs-V1161
Genes (17): ACTA2, DOK3, PRKX, ABHD13, SETD4, TCEANC, XRN1, TIFA, ZNF592, USP4, MYO5A, AP5Z1, ZNF688, SLC24A1, THSD1, RHPN1, RNF130

Column: pcbi.1010761.s009.xlsx-Fib_GEMs-V1162
Genes (18): RPRD2, ITPRIPL1, ELMO2, ZNF786, IKZF2, HEXIM1, ARL8A, F3, EPS8L1, TTBK2, DCUN1D1, SUPV3L1, PPWD1, EXOSC6, LTC4S, KMT5B, PGGT1B, ASCC3

Column: pcbi.1010761.s009.xlsx-Fib_GEMs-V1163
Genes (16): ZNF785, RGS3, CEP85L, S1PR2, ADPRH, BTN3A3, CPEB4, ENPP5, SQLE, VCPIP1, FOSL2, ZBTB18, PLB1, ACOT7, CACUL1, PTPN9

Column: pcbi.1010761.s009.xlsx-Fib_GEMs-V1164
Genes (17): SH2B3, AP1AR, RBSN, SEC24A, EPC2, PDZK1IP1, DGCR6, FEM1A, THY1, ZNF181, YTHDF1, YOD1, ZNF395, CNOT9, C12orf76, BIRC5, OTULIN

Column: pcbi.1010761.s009.xlsx-Fib_GEMs-V1165
Genes (17): ASNSD1, MYO5A, GRAMD1B, ARMC2, SLC2A4RG, NAPB, PCBP3, ATP5MGL, SLC36A4, ID3, XKR8, OTUD7B, PTPN12, EXOSC6, AGAP9, SELENOO, KLHL28

Column: pcbi.1010761.s009.xlsx-Fib_GEMs-V1166
Genes (15): ZCCHC3, SGSM2, RAPGEF1, AHCYL2, P4HTM, IL33R, ADH7, SPIN4, BMP2K, RAPGEF2, USP49, ADGRL4, CUTC, HEMK1, MBTD1

Column: pcbi.1010761.s009.xlsx-Fib_GEMs-V1167
Genes (16): GLIPR2, GMCL1, ODAPH, ZNF362, PRKACA, NPIPB4, DRAXIN, CATSPER1, MAPDA, RGPD5, RALGAPB, IRF2BP2, HMGCR, ABHD14A, CYP2R1, U2AF1L4

Column: pcbi.1010761.s009.xlsx-Fib_GEMs-V1168
Genes (16): ARHGAP18, C1orf56, FEZ1, FRYL, VPS13A, CTSV, SEL1L, AKAP8, HEXD, DTX3L, DUOXA2, METRNL, ZBTB18, SRCAP, CAVIN2, GBA2

Column: pcbi.1010761.s009.xlsx-Fib_GEMs-V1169
Genes (14): LRRC14, ATP8B2, MCPH1, RAD17, DPP8, CRKL, ZNF583, TMEM267, DBF4B, TRAPPC14, LINS1, PTPRO, BCL2L1, IL2RB

Column: pcbi.1010761.s009.xlsx-Fib_GEMs-V1170
Genes (18): PNPT1, SULT1B1, PHF7, JARID2, MLLT6, RALGAPA1, ARHGAP11B, PANK2, RGS16, PWWP2A, HFE, SLC2A11, SFT2D2, CSF1, BCAS4, ZMYM3, FMO4, ARK2C

Column: pcbi.1010761.s009.xlsx-Fib_GEMs-V1171
Genes (17): CDK10, IGSF8, PRKCD, TRAK2, RIF1, STX11, SELENOM, SERPINB3, TAF1A, METTL17, SH2D3A, FBXO31, CHUK, GATAD2A, KSR1, KIAA0513, ZNF721

Column: pcbi.1010761.s009.xlsx-Fib_GEMs-V1172
Genes (17): NFX1, POLR2A, SLAIN1, CDAN1, ZNF461, RPAP2, TRPM7, ETNK1, DNAH1, ARMH3, WDR26, ZSWIM4, IER5, STAT6, TSC2, ZNF281, HYAL2

Column: pcbi.1010761.s009.xlsx-Fib_GEMs-V1173
Genes (15): ZNF282, ITGAE, S100A4, CCDC82, NUDCD3, MMP10, ADAM28, VAMP1, MTMR6, GADD45B, AK9, VPS53, FAP, ZNF671, OAF

Column: pcbi.1010761.s009.xlsx-Fib_GEMs-V1174
Genes (16): ZFYVE27, MAP9, SEC24A, ZNF557, LY75, TLR8, CEP85L, ITIH5, ARFGEF1, SCN1B, TTC39B, BCL6, PTCH2, YBEY, MCRIP2, IL6ST

Column: pcbi.1010761.s009.xlsx-Fib_GEMs-V1175
Genes (18): ZMIZ1, TNNT1, ABCB7, GPAT4, TSC2, KMT5B, PCIF1, ZCCHC24, IGF2R, CTSV, AGAP2, SOSTDC1, WDTC1, ZMYND8, PKN2, S100A14, KIAA0040, ADGRG1

Column: pcbi.1010761.s009.xlsx-Fib_GEMs-V1176
Genes (18): FOXP4, SIPA1L3, SKIC3, ANKRD55, TMEM107, NR4A1, MCM3AP, CCDC32, ARL8B, ADGRL2, WDR76, RNF157, ZNF708, TFDP2, KMT2C, ZNF451, DOT1L, ANK3

Column: pcbi.1010761.s009.xlsx-Fib_GEMs-V1177
Genes (16): REV3L, NPC1, BRD9, SELENOO, DHX34, IRAG2, H2AC8, DIS3, GPCPD1, NPEPPS, MBD6, CDK17, ZNF394, ST8SIA4, PTAFR, STARD4

Column: pcbi.1010761.s009.xlsx-Fib_GEMs-V1178
Genes (18): ZNF880, CEP295, SLC22A15, PDZD8, CAPRIN2, ARMCX3, BTBD9, LPCAT1, NBPF14, PRKACB, LGALS9B, ZNF280D, RHOU, USP51, EHMT2, FUT8, ADAM19, GARIN2

Column: pcbi.1010761.s009.xlsx-Fib_GEMs-V1179
Genes (17): MAGEH1, JAK2, PHF3, KMT5B, MYOM2, STAMBPL1, SRRT, CGAS, ATG9B, SMARCD3, MGRN1, STX16, CDYL2, SPOCK2, SCYL2, PPP1R3E, TRIP12

Column: pcbi.1010761.s009.xlsx-Fib_GEMs-V1180
Genes (16): H3-5, STX16, IQCN, UBR3, DOCK5, MPV17L, UTY, AHR, STXBP2, CATSPERG, CPNE2, KPNA5, PLXNB2, FLOT2, DENND5A, ITGB2

Column: pcbi.1010761.s009.xlsx-Fib_GEMs-V1181
Genes (16): EPS15L1, DLL4, RAB9A, ZNF585A, MYL5, TSC2, LRRC37A2, CRABP1, PDP1, MPV17L, CHM, S1PR2, TMEM65, ZNF549, WDR59, TRAPPC11

Column: pcbi.1010761.s009.xlsx-Fib_GEMs-V1182
Genes (17): TSGA10, CENATAC, PTAFR, NBN, CYB561D2, KLF5, GALNT2, BICC1, CAPN3, CYB5R1, PABIR3, TSHZ3, ADAMTS5, RAD9A, SLC35E2B, U2AF1L4, FGD2

Column: pcbi.1010761.s009.xlsx-Fib_GEMs-V1183
Genes (16): PRRC2B, SCAMP4, UIMC1, R3HDM2, PARP10, PLEKHM1, COL19A1, KLF7, UBE4A, DUSP5, COCH, AGAP2, LEPR, POSTN, HMBOX1, TMF1

Column: pcbi.1010761.s009.xlsx-Fib_GEMs-V1184
Genes (19): ZNF75D, TCEANC2, ZNF784, LSR, STARD3, CUL9, SYNGR1, SNIP1, ITGA2, ANTXR2, CCDC57, TBCD, IL17RA, PAN3, MMD, PROSER3, SLC2A13, IL1R2, ZNF595

Column: pcbi.1010761.s009.xlsx-Fib_GEMs-V1185
Genes (17): CAPS, HACD1, JCHAIN, TTC33, KDM6A, VPS36, KLF2, NOSTRIN, ZNF331, SEMA4F, GPATCH2L, IL10, CD74, TNFSF15, VPS53, ICA1L, PID1

Column: pcbi.1010761.s009.xlsx-Fib_GEMs-V1186
Genes (14): OTUD7A, TRAF3, ZNF347, ATP5MGL, DHX38, ZNF550, LIMK1, OXNAD1, NIPAL3, KIF3A, IGHMBP2, ORC4, RPA1, LRRC8B

Column: pcbi.1010761.s009.xlsx-Fib_GEMs-V1187
Genes (16): IRS2, CHFR, NIPAL3, BKGD, KIAA2013, DPYSL2, SFSWAP, FAM8A1, TMEM273, AK9, LTN1, CTHRC1, U2AF1, SLC8B1, TIFA, SCAI

Column: pcbi.1010761.s009.xlsx-Fib_GEMs-V1188
Genes (17): HDAC7, FCGR2B, VIRMA, CEP120, LAIR1, SMYD4, FCHO1, ZC3H4, ATG9A, DPF2, PRIMPOL, RFWD3, FRMD4A, ZC3H8, RHCG, ZFYVE27, DDX60

Column: pcbi.1010761.s009.xlsx-Fib_GEMs-V1189
Genes (15): HDIP1, NOTCH1, SERAC1, PPP1R3E, POLM, DDIT3, GXYLT1, RAB2B, ERCC6, APLNR, KLHL6, FAM217B, TMED5, C2CD5, ZNF721

Column: pcbi.1010761.s009.xlsx-Fib_GEMs-V1190
Genes (16): CENPC, CSF2RB, DHX37, ADHFE1, MIA3, KBTBD2, MROH8, ANGEL2, SYNJ1, ZNF549, SMAD4, OSBPL11, IPMK, BDP1, PRDM8, DOK3

Column: pcbi.1010761.s009.xlsx-Fib_GEMs-V1191
Genes (15): GBP5, ZNF582, ZNF256, KIDINS220, BEX5, IGF2R, RB1, EMCN, MEX3C, IFFO1, SETD2, METTL16, TMEM131L, SPRTN, PAFAH2

Column: pcbi.1010761.s009.xlsx-Fib_GEMs-V1192
Genes (14): ARMC7, AEBP1, NAA16, USP19, CUTC, ZFHX3, BLTP3B, USP7, ZNF41, CNTRL, NPHP3, ZCCHC7, FUOM, A2ML1

Column: pcbi.1010761.s009.xlsx-Fib_GEMs-V1193
Genes (17): TNRC6C, LRG1, NF1, NRL, PNMA5, SETD2, STK36, SYNJ1, USP38, FANCA, BCAT1, IRAK4, FAM111A, CES2, CAMTA2, AGPAT3, SWAP70

Column: pcbi.1010761.s009.xlsx-Fib_GEMs-V1194
Genes (17): TMEM87B, SERPINA1, ABHD10, CA9, GPR183, NEO1, UVSSA, INSR, ADA, RND1, TMEM191C, KLHL36, PLAT, TVP23C, CCDC3, IRF9, SETD4

Column: pcbi.1010761.s009.xlsx-Fib_GEMs-V1195
Genes (17): DYRK1A, MKNK1, LYG2, RNF169, KIAA1958, P2RX7, TSPAN13, AGA, GAPT, CNST, G2E3, GRB10, STK32C, ADGRL4, VPS13C, CCDC88A, GMEB1

Column: pcbi.1010761.s009.xlsx-Fib_GEMs-V1196
Genes (16): FHIP1B, GCLM, ASCL2, KCNQ1, BTBD7, CRTC1, CPAMD8, SUZ12, WFDC2, DCAF5, LDLRAP1, FOSB, ZMAT1, TSLIG2, SLC18B1, DHX40

Column: pcbi.1010761.s009.xlsx-Fib_GEMs-V1197
Genes (18): RBM15, CXCL14, TUT7, ZNF212, TOP2A, RCAN2, CDK11A, PLB1, ZNF92, CLDN5, TFPI, ANKRD55, XIAP, MRPL1, ZNG1B, ABTB3, CTC1, JADE2

Column: pcbi.1010761.s009.xlsx-Fib_GEMs-V1198
Genes (17): GLIPR2, AKAP8L, KIAA0586, SLC20A1, AKAP10, SIPA1L3, ABHD13, YY1AP1, CXCL5, GOLGA8Q, LCORL, CDS2, ABCG1, TPP2, ARSA, VAMP1, F2RL3

Column: pcbi.1010761.s009.xlsx-Fib_GEMs-V1199
Genes (15): SH2D3A, STXBP3, PIK3CD, ZBTB41, RHCG, RC3H2, PELI1, IKZF3, HEATR5B, LRRC8C, RNF141, PBX4, TMEM245, TP53INP2, GPD1L

Column: pcbi.1010761.s009.xlsx-Fib_GEMs-V1200
Genes (15): SMOX, WDR48, FLVCR2, PYGL, PURA, ZNF33A, UGGT1, NACC2, TRIM66, TRAPPC2, CDKN2C, ULK1, HPS3, UCHL1, USP7

Column: pcbi.1010761.s009.xlsx-Fib_GEMs-V1201
Genes (17): POLR2A, GRK3, APOOL, BLK, GALNT1, MRPS24, HGS, USP9X, CCDC146, QRSL1, RNF125, CALML5, KLHL25, CCDC32, PPP1R3D, MBNL3, LTN1

Column: pcbi.1010761.s009.xlsx-Fib_GEMs-V1202
Genes (16): SFI1, ADGRL2, CHMP7, EML2, TMEM135, AMMECR1, HMOX1, KCNMA1, MSH3, ZDHHC6, KANK3, FAM110A, VWA1, GEMIN7, HERC5, THAP6

Column: pcbi.1010761.s009.xlsx-Fib_GEMs-V1203
Genes (15): SQLE, PECAM1, CLIC5, CCNK, SPATA13, VIPR2, PARP6, TOR1AIP1, ZNF282, EXOC8, ARAP3, ZNF107, CNPPD1, CCDC88A, PPP1R3B

Column: pcbi.1010761.s009.xlsx-Fib_GEMs-V1204
Genes (15): TMEM33, MAGIX, PLXNA3, DHFR2, TPM2, MBNL3, ARHGEF9, SPIB, ELP2, ZNF333, MXD1, RIT1, RAB3GAP1, SEL1L, CIART

Column: pcbi.1010761.s009.xlsx-Fib_GEMs-V1205
Genes (17): DSTYK, GLCCI1, ARL17B, E2F5, CCDC180, HNRNPLL, MLLT10, SLC6A16, MCM7, SLC25A35, NBEAL2, LAYN, PDE6B, HMGB2, RNF168, KIAA0586, HMGCR

Column: pcbi.1010761.s009.xlsx-Fib_GEMs-V1206
Genes (16): SETDB2, SMAD9, ZNF765, FAM219B, CCNT2, ZYG11B, RNF39, NFATC1, PHACTR4, ZNF546, GATAD1, ZNF568, SYNE2, CDC20, INTS4, ZFX

Column: pcbi.1010761.s009.xlsx-Fib_GEMs-V1207
Genes (16): TLR2, EDEM1, DHRS1, FBXL17, GSE1, KRT16, DNAH1, CRCP, ZNF561, RRAGD, PRPF18, C1orf174, CCDC9, RNF4, DUSP6, ZNF652

Column: pcbi.1010761.s009.xlsx-Fib_GEMs-V1208
Genes (18): BMAL1, STS, TTC21A, EPB41, DISC1, OCEL1, NPRL3, MGA, ZNF836, PCED1B, HDAC7, MAP3K14, MTMR6, DLG4, TBC1D5, SNAP47, TULP4, RP2

Column: pcbi.1010761.s009.xlsx-Fib_GEMs-V1209
Genes (17): SF3A1, SMCR8, TLR5, MAPK11, QTMAN, H2AC25, RHOU, STMN3, PDK4, ZNF592, PATL2, PYGL, MTFP1, CDK11B, PPP1R16B, POGK, ARHGAP1

Column: pcbi.1010761.s009.xlsx-Fib_GEMs-V1210
Genes (19): TADA2B, JUP, TBKBP1, TRAK2, MAP3K12, STRBP, KCNK5, BEX2, CCR10, ARMC5, NEK4, AKAP8, GPAT4, RBM15, SCAMP4, C5orf22, SLC33A1, DNAH1, SUSD1

Column: pcbi.1010761.s009.xlsx-Fib_GEMs-V1211
Genes (17): PPP2R5A, ALG11, PABPC1L, PRR7, CD19, DIAPH2, KRT6A, MUC1, FLCN, ZNF510, SZT2, INPPL1, STXBP3, PLXNA3, NGDN, MMEL1, PROSER3

Column: pcbi.1010761.s009.xlsx-Fib_GEMs-V1212
Genes (15): JAK2, PRR7, SEMA7A, SP1, AP5B1, DGCR8, TAB3, ZNF829, RASA3, MAFK, THRA, TMEM143, CYTL1, DUSP5, ANAPC1

Column: pcbi.1010761.s009.xlsx-Fib_GEMs-V1213
Genes (15): QTMAN, OSCAR, ITGAX, WDR27, RNF14, PRKCQ, ZNF44, GCH1, KBTBD2, MCM3AP, LY96, HIPK3, MUC1, USP7, TRAF6

Column: pcbi.1010761.s009.xlsx-Fib_GEMs-V1214
Genes (16): MCM3, RAP2C, FBXW11, IFI30, ZNF783, KCTD2, PAQR6, DDX19A, GCNT2, SFXN5, PPP4R3B, CABP4, WDR6, CPLX1, PSPC1, AK5

Column: pcbi.1010761.s009.xlsx-Fib_GEMs-V1215
Genes (15): ATP13A2, SNX9, TENT2, HIPK3, COL9A3, TWIST2, B4GALT1, SETX, ATP6V1A, HSPG2, DCUN1D1, SCN1B, MXI1, MPZL3, APLNR

Column: pcbi.1010761.s009.xlsx-Fib_GEMs-V1216
Genes (18): GABBR1, C2CD3, HIPK2, DNAJC16, CAMKK2, SAMD4B, CYB5D1, GPR35, GLE1, ENPP4, WHRN, RPRD1A, CTDP1, APC, WDFY2, RPAP1, MED1, MAGT1

Column: pcbi.1010761.s009.xlsx-Fib_GEMs-V1217
Genes (18): RAPGEF3, ZNF331, C2CD3, SP140L, LIX1L, SEMA4F, CCL3, CPEB4, TBL1X, C17orf67, CREB5, NLK, SFRP4, RHOV, SLC4A8, TCF7L2, MMP11, ICAM1

Column: pcbi.1010761.s009.xlsx-Fib_GEMs-V1218
Genes (17): BMI1, GDPD5, POU3F1, ZNF517, FXYD1, RASSF6, FCF1, ANKAR, PIK3R1, ITPRIP, GDF11, ZNF700, PARP12, MRPL1, TTC31, PRKAG2, MATK

Column: pcbi.1010761.s009.xlsx-Fib_GEMs-V1219
Genes (18): AP1S2, CAPRIN2, EDN1, ADGRE1, OPRL1, USP24, AP1G2, COQ7, PLEKHA1, KIAA0232, ZNF76, ZNF292, ACSS1, FMR1, MT1H, ADM5, TCP11L2, PTN

Column: pcbi.1010761.s009.xlsx-Fib_GEMs-V1220
Genes (15): GATAD2A, H4C16, HACE1, PDGFA, DIDO1, ZFC3H1, CLDN14, KCNK6, HAS1, ERMAP, GK, THEM4, LARP4B, NADK, KPNA2

Column: pcbi.1010761.s009.xlsx-Fib_GEMs-V1221
Genes (19): ANGPTL4, PASK, SDE2, RIN3, LIPA, ZNF786, CUL4A, C2orf69, H4C8, MFHAS1, ARHGAP18, TNFRSF1B, AP3M2, ZNF273, ARHGAP11B, IL17RA, ADAM17, TLE1, CCNT1

Column: pcbi.1010761.s009.xlsx-Fib_GEMs-V1222
Genes (16): AFAP1L2, POLM, GMIP, NUP50, BACH1, IKBKB, CYB561D2, MDM2, RETREG3, NEMP2, PDPK1, TRMT1, MUCL1, VAV1, RPA4, UPF3B

Column: pcbi.1010761.s009.xlsx-Fib_GEMs-V1223
Genes (17): TSPAN1, HILPDA, DYRK2, POLL, ZCWPW1, DIS3, FCGR1A, ZFP62, RASGEF1B, CCSAP, FAM8A1, ARHGAP25, OSBPL10, TMEM62, NR2C2, METTL16, HEY1

Column: pcbi.1010761.s009.xlsx-Fib_GEMs-V1224
Genes (16): GNL3L, ARNT, PPWD1, CAAP1, RANGRF, EME2, CDKN3, KIF22, MCTP1, SLC26A2, CYTH3, TMEM140, TTC12, SLC25A38, TTC38, PPP2R5E

Column: pcbi.1010761.s009.xlsx-Fib_GEMs-V1225
Genes (17): RBM27, KIF13B, AMPD2, SMCO4, SLC33A1, NEU3, MED13, VIRMA, FHIT, LPGAT1, ZNF528, E2F5, PDPK1, LATS1, OXSR1, KICS2, MMP10

Column: pcbi.1010761.s009.xlsx-Fib_GEMs-V1226
Genes (15): PLCL2, RNF130, FBXO41, LDB2, RBBP5, NPIPB4, CRTC3, TFDP2, TRIQK, SRF, MYL11, VMAC, VHL, CHFR, PLEKHG2

Column: pcbi.1010761.s009.xlsx-Fib_GEMs-V1227
Genes (16): DBF4B, DES, ZNF257, S1PR1, KRABD2, PRR12, FOXK1, ID2, XAB2, BORCS6, NFATC2, PRRC2A, MLLT11, METTL8, SYNE3, TAOK1

Column: pcbi.1010761.s009.xlsx-Fib_GEMs-V1228
Genes (16): ZNF583, KLHL36, PARD6B, ZNF554, SAMD8, PAEP, OTUD7B, ZNF267, CALCOCO1, SPRR2D, DENND6B, TOR4A, DGLUCY, KAT7, CENPB, ELMOD3

Column: pcbi.1010761.s009.xlsx-Fib_GEMs-V1229
Genes (19): WDR59, KRIT1, IREB2, FUOM, KIF2A, NBPF10, EHBP1L1, NCF4, MMEL1, WASHC2C, CENPF, LMO2, CDADC1, CRCT1, ARMC2, ZNF266, NACC2, PLEKHH2, ZHX2

Column: pcbi.1010761.s009.xlsx-Fib_GEMs-V1230
Genes (15): MAP3K11, NUP160, CD14, ACTR3B, ZMAT1, CCNL2, DDX39B, PMS1, ACSF3, SLC37A3, RASSF2, IL1RAP, ZBTB38, DOT1L, CNST

Column: pcbi.1010761.s009.xlsx-Fib_GEMs-V1231
Genes (14): LTA4H, SLC2A13, FAM117B, STK26, ZFYVE16, GZMB, ZBTB35, CLK4, GPAT3, DMAC2L, SLC39A9, ZMAT3, TRRAP, TENT2

Column: pcbi.1010761.s009.xlsx-Fib_GEMs-V1232
Genes (19): MT1H, NADSYN1, ASXL1, GIGYF1, PPP6R3, CTTN, DHX8, PRH1, CBLL1, BRD1, ZFP30, CCDC88B, EAF2, KAT6A, TCFL5, MAN2B2, DUS2, UQCC5, CPEB2

Column: pcbi.1010761.s009.xlsx-Fib_GEMs-V1233
Genes (17): GPR162, VPS54, CYP1B1, MKNK1, COG3, NUP98, SDR42E2, ELMOD3, CRY1, ZNF500, PCYT1A, GLCCI1, TIGD1, RUBCN, RNF6, LYRM9, MTHFR

Column: pcbi.1010761.s009.xlsx-Fib_GEMs-V1234
Genes (18): AEBP2, TRMT1, TCN2, FAM193A, CORO7, FES, TMPRSS11E, RGS18, SMIM8, ETV1, TDRD3, IRAG2, N4BP1, CCDC186, METTL4, RHBDF2, ETNK1, ZNF554

Column: pcbi.1010761.s009.xlsx-Fib_GEMs-V1235
Genes (18): IQSEC1, CALCRL, AMPD2, BACH1, EGLN3, ANKRD13A, DRAXIN, HEG1, ALKBH6, DOT1L, CPNE5, DMXL1, SRGAP2C, CRACR2A, CHRNE, EPHA4, ARHGEF2, RGS9

Column: pcbi.1010761.s009.xlsx-Fib_GEMs-V1236
Genes (16): KRI1, MRTFB, HYCC2, HIRA, PXK, RAB11FIP4, USP9X, EXOSC6, SMAD1, DDI2, WHAMM, DYNLL2, CCDC141, CREBZF, CDK12, APC

Column: pcbi.1010761.s009.xlsx-Fib_GEMs-V1237
Genes (19): ZNF875, KLHL36, TTLL4, ACAP3, FAM53B, MTRFR, AMT, LCN2, OSBPL10, SAP30, TBC1D14, DGCR2, SENP6, RBM34, PRKACB, LETM2, CASD1, RHPN1, ITGAX

Column: pcbi.1010761.s009.xlsx-Fib_GEMs-V1238
Genes (13): C20orf204, C1GALT1, PRR14, ZNF875, HYPK, SYT11, ZNF354B, PRR5L, CASC3, GPAT3, ARID1A, LSR, UTY

Column: pcbi.1010761.s009.xlsx-Fib_GEMs-V1239
Genes (14): NVL, ANKRD49, FAM193B, ZBTB4, RALGPS2, ZNF26, ASPSCR1, SLC36A4, RNF4, EDNRB, PIGG, HEATR5B, STC1, IL17RA

Column: pcbi.1010761.s009.xlsx-Fib_GEMs-V1240
Genes (16): CDK10, SUZ12, ARL5B, ATAD2B, TMEM273, RHOU, ZNF384, SDR39U1, HILPDA, ZNF461, MKNK1, FMNL3, PIK3C2A, TSPAN1, FCMR, TMUB2

Column: pcbi.1010761.s009.xlsx-Fib_GEMs-V1241
Genes (16): MPPE1, RASA1, CAVIN2, GMEB1, AREL1, TRIM33, SWSAP1, ZNF506, ORC4, SLC38A9, ARHGEF26, TMOD2, PNPT1, HPS4, CHIC1, FPR1

Column: pcbi.1010761.s009.xlsx-Fib_GEMs-V1242
Genes (15): THBS2, WDR7, CXorf38, KLHL2, SBNO1, TANGO2, POFUT4, SERTAD2, RIC8B, TAF1, MSI2, TMEM116, TCAP, WDR83, ARFGEF1

Column: pcbi.1010761.s009.xlsx-Fib_GEMs-V1243
Genes (15): ARHGAP11B, MIDEAS, TTC9, GAB2, ABTB3, NID1, COL9A3, SACM1L, H1-3, CPSF7, ZNF254, H4C3, R3HCC1L, CSNK1G3, RC3H1

Column: pcbi.1010761.s009.xlsx-Fib_GEMs-V1244
Genes (16): HSPA2, ZNF583, SNAP47, GMPR, RPGR, SPINK5, STAM2, ICOSLG, EPHA2, ZFAND4, WASHC1, RASA1, ARSG, ATXN1L, STAT6, ZBTB49

Column: pcbi.1010761.s009.xlsx-Fib_GEMs-V1245
Genes (16): VAMP1, SNX9, BAG5, MYEF2, ATXN7L1, ATM, HMG20A, SENP1, ZNF776, DCAF16, SMCR8, NUP153, PCGF3, ZG16B, RGS1, KDM2A

Column: pcbi.1010761.s009.xlsx-Fib_GEMs-V1246
Genes (18): KCNMA1, SLC31A2, CDKN2D, RAP1GDS1, FBXL20, ZNF440, SMKR1, YTHDF3, DRC12, MAN2C1, RFWD3, IER5L, C3AR1, YPEL1, RGCC, PER1, MTA2, STMN3

Column: pcbi.1010761.s009.xlsx-Fib_GEMs-V1247
Genes (15): COQ7, ATP8B4, L3MBTL4, RALGAPB, BIRC3, ARHGAP11B, CYB5R5, ADCY4, BBS2, AKTIP, TLR7, SLC15A4, ZBTB22, RFLNB, BAZ2B

Column: pcbi.1010761.s009.xlsx-Fib_GEMs-V1248
Genes (15): GRHL1, ZNF671, EDEM1, SORL1, NUDT16, MDC1, ITPRIP, ZNF525, INPPL1, PIBF1, IP6K1, C19orf33, SUSD6, SLC7A6OS, TRIP12

Column: pcbi.1010761.s009.xlsx-Fib_GEMs-V1249
Genes (15): DOCK11, HSD17B7, SLC25A30, EFHC1, MITF, LAMP5, SSH1, USP21, OAS2, RNF24, NOXA1, SOCS7, LPGAT1, RBM26, TANGO2

Column: pcbi.1010761.s009.xlsx-Fib_GEMs-V1250
Genes (18): ZZEF1, CNPPD1, ZNF792, SPAG9, ATG7, AP4S1, CEPT1, MCM7, LIMD1, PMS1, SIMC1, ZNF585A, TTC32, ABCG1, SPTSSB, NBN, SULT1A1, DSC2

Column: pcbi.1010761.s009.xlsx-Fib_GEMs-V1251
Genes (18): UMAD1, PDE2A, DOCK2, RTKN2, PCNX1, PLCE1, CCDC57, TMEM91, SUPV3L1, RNF135, TMED8, PTPN12, RHOJ, POFUT4, CACNA2D4, SERAC1, NAP1L2, YY1AP1

Column: pcbi.1010761.s009.xlsx-Fib_GEMs-V1252
Genes (16): HOXB4, MBOAT7, PODXL, RPL7, B3GAT2, USP49, CLEC16A, ZNF461, CDC14A, NNT, ENO2, TASOR2, MAP9, PTPRS, ACAP3, ZSCAN9

Column: pcbi.1010761.s009.xlsx-Fib_GEMs-V1253
Genes (17): ZNF699, CNOT11, PDE4DIP, SLC37A3, ZNF248, PARP10, ZNF107, PRKAR2B, OGFRL1, TCF20, CYSRT1, PI4KB, ASXL2, DUSP4, ENPP4, JAG1, PHC3

Column: pcbi.1010761.s009.xlsx-Fib_GEMs-V1254
Genes (14): NRL, PLEKHA2, VPS8, AKTIP, C19orf33, ZSCAN16, OXNAD1, MGRN1, SNTB2, TSC2, ZNF844, VEGFA, RARA, SEC23IP

Column: pcbi.1010761.s009.xlsx-Fib_GEMs-V1255
Genes (17): SYS1, RPA1, TSC1, POLM, EEIG1, NIN, RNF220, MYOM2, RSAD1, LRRC25, RIC1, GLIPR2, MAP3K1, CLEC4A, CPVL, TXNDC11, TBC1D2B

Column: pcbi.1010761.s009.xlsx-Fib_GEMs-V1256
Genes (14): ZNF546, HEXIM1, USP53, ACE, COG3, SFXN5, GPATCH2L, KIFC2, SERPINB8, PCDH9, ZNF566, ZNF510, AGO1, PRKX

Column: pcbi.1010761.s009.xlsx-Fib_GEMs-V1257
Genes (16): MZB1, OTUD7A, FBF1, ZNF2, PLAG1, RNF14, PCYT1A, MTMR9, KIAA2013, ZNF26, ZNF669, ZNF701, PTCD3, P2RY11, C1orf21, SLK

Column: pcbi.1010761.s009.xlsx-Fib_GEMs-V1258
Genes (17): TPP2, KIAA0825, ZNF587B, CALCRL, AFAP1L2, BLTP3A, CHERP, USP21, SFSWAP, KIF1B, CENPC, OGFRL1, TNFRSF18, PLCE1, FAM91A1, PLPP5, SOD3

Column: pcbi.1010761.s009.xlsx-Fib_GEMs-V1259
Genes (18): ZNF879, CXADR, USP12, NECTIN4, SLC18A2, ITGB4, SYNC, ZNF644, GNG7, FKBP15, VWA1, DISC1, CEP290, RHCG, MUC1, SLC25A20, TMUB2, ZNG1B

Column: pcbi.1010761.s009.xlsx-Fib_GEMs-V1260
Genes (16): CUL2, AHCYL2, PREX1, USP51, CALHM6, CMTR2, PIK3AP1, PPP1R10, ZNF879, COL5A2, CXCL2, HSPBAP1, GCNT1, ZNFX1, ZNF839, FHL3

Column: pcbi.1010761.s009.xlsx-Fib_GEMs-V1261
Genes (17): FAM13B, GTSF1, PRXL2A, EED, THSD1, C9orf72, ZNF10, MBOAT7, BLTP1, CNOT11, SLC2A1, PABPC3, CABP4, CEP162, SLC39A9, KAT6B, CEMIP

Column: pcbi.1010761.s009.xlsx-Fib_GEMs-V1262
Genes (15): MPP7, BAG5, FBXL20, CDHR3, STAM2, PRRC2B, KLHL36, SCN9A, SMCHD1, FBXW8, SAMSN1, ZNF320, TRAF3, DENND4A, ZRSR2

Column: pcbi.1010761.s009.xlsx-Fib_GEMs-V1263
Genes (16): TUBE1, ZNF493, OCLN, SUGP2, AGFG2, TIPE2, NFATC2IP, ATXN7L2, MED16, SYNPO2, CD27, EXOC1, EBLN2, XRCC4, SYT11, SNX29

Column: pcbi.1010761.s009.xlsx-Fib_GEMs-V1264
Genes (16): ZCCHC2, CEP350, CCDC18, FAM193A, FHIP2A, ABCD1, TNRC6C, TMEM267, ORMDL3, PHACTR4, DENND3, SYNC, PPFIA1, AGR2, DUSP22, TRIB2

Column: pcbi.1010761.s009.xlsx-Fib_GEMs-V1265
Genes (15): ST6GALNAC6, SERTAD3, CD86, TNFRSF10A, ANKRD52, KMT2D, CRACR2A, TYK2, BRAF, HGS, PDK1, SAMD9, PACS1, NPAT, ARID3A

Column: pcbi.1010761.s009.xlsx-Fib_GEMs-V1266
Genes (17): CRADD, MBD3, C5orf22, GTF2H2C, TRPM2, DRC12, AKAP10, GSE1, CHERP, ARIH1, ARSG, PTCD3, ATXN2L, FAM91A1, NPRL3, AARSD1, RASSF6

Column: pcbi.1010761.s009.xlsx-Fib_GEMs-V1267
Genes (18): GPM6B, ZBED2, FLVCR1, ZNF764, HK2, DIPK2A, GALC, KAT6A, ARSD, PTP4A3, XIAP, GSR, TSPAN32, BMPR2, SEMA7A, ITPR1, NSMAF, MAPDA

Column: pcbi.1010761.s009.xlsx-Fib_GEMs-V1268
Genes (17): ARFGEF1, MSL2, FPR2, FOXJ3, SCAMP4, DDX39B, SAMSN1, RAP1GDS1, PCED1B, AFF1, DCP1A, KIF13A, KANSL1, POGLUT1, CYB5R1, SPRR2A, IGIP

Column: pcbi.1010761.s009.xlsx-Fib_GEMs-V1269
Genes (19): SETD5, RAD17, ZNF677, LMTK3, CC2D1A, RAPGEF6, CHKB, PPP1R35, ASAH1, SMAD5, RBL1, PHF2, ZNF740, USP24, KBTBD3, GTF2B, AP1AR, CLMB, VPS13C

Column: pcbi.1010761.s009.xlsx-Fib_GEMs-V1270
Genes (19): TNFSF13B, AVL9, SLC16A4, PSMA6, ZNF222, TCTA, GZMB, TXNDC11, GPALPP1, SEC24C, CYP4V2, ZNF487, ZNF8, SPTSSB, HNRNPUL2, RAP2C, FBRS, PRDM8, FAM111A

Column: pcbi.1010761.s009.xlsx-Fib_GEMs-V1271
Genes (16): UBE2S, CHD1L, ACADSB, MTREX, ZC3H8, VHL, ZNF354B, PEX6, POU2F1, IL18R1, FAM110A, ADPRH, CCNK, TMEM106B, KAT6B, OCLN

Column: pcbi.1010761.s009.xlsx-Fib_GEMs-V1272
Genes (16): POLRMT, SLA, N4BP2, CLN3, EXOC1, TOR1AIP1, DRAM1, DZIP3, CCDC9, NSUN3, MPV17L, HCFC1, EPCAM, NFIL3, PRKCA, SEMA3C

Column: pcbi.1010761.s009.xlsx-Fib_GEMs-V1273
Genes (19): MKNK1, SNCG, DGKH, AP3M1, SYK, SPAST, CLDN15, ZDHHC17, SARDH, TPD52, SLC6A16, AP5B1, LRRC75A, FAIM2, CD40, EPHB6, HAUS3, ZBTB32, MAP3K11

Column: pcbi.1010761.s009.xlsx-Fib_GEMs-V1274
Genes (16): ABHD17A, CD38, C5orf22, ATP2A3, RAP2C, SEMA6B, TAF4, ARPIN, TOPORS, KLHL2, TRPS1, ABHD3, TIMP2, KDM3B, SPARCL1, MLLT10

Column: pcbi.1010761.s009.xlsx-Fib_GEMs-V1275
Genes (18): BMI1, CLMB, ZNF461, EED, TECPR1, ZNF740, SLX4, ZFX, RNPC3, PRKACB, RABL2B, ZNF780A, ATF5, SNX22, MMP19, CARS2, NRDE2, MIDEAS

Column: pcbi.1010761.s009.xlsx-Fib_GEMs-V1276
Genes (16): LHFPL6, CD27, CLEC4A, ZNF570, SIDT2, MOAP1, CAPN3, SLC2A13, ZMYND11, SCAMP4, ZNF562, ZNF253, CFAP20, ZBTB34, KDM5C, ZNF384

Column: pcbi.1010761.s009.xlsx-Fib_GEMs-V1277
Genes (16): KLHL28, ARRDC3, TMEM267, PGGT1B, TCAF2, H4C3, LMBRD2, KRT7, PASK, MUC1, GAPVD1, PIDD1, ZSWIM8, ELL2, LRRC58, INTS3

Column: pcbi.1010761.s009.xlsx-Fib_GEMs-V1278
Genes (17): ZSCAN25, HEATR5B, KIAA0319L, NAPEPLD, TMEM131, ZBTB22, FXYD2, CDC42EP3, LRRC58, CCDC152, ABRAXAS1, SEC24C, OSBPL11, ERAP1, ZNF845, PKN2, ZNF605

Column: pcbi.1010761.s009.xlsx-Fib_GEMs-V1279
Genes (17): RASGRP3, ECM1, PRMT2IP, UBR2, DPY19L3, KIAA0319L, DAAM1, PLCB2, CCP110, GALNT2, MYEF2, NCF4, EREG, LGALS7, PIGG, FBXO28, LIMK1

Column: pcbi.1010761.s009.xlsx-Fib_GEMs-V1280
Genes (17): RREB1, SLC6A6, PPP1R3F, MTRFR, TRANK1, PPP1R14B, TPRG1, C15orf40, VPS18, AP5Z1, WAPL, USP12, C11orf21, TASOR2, CDA, ZNF397, SLC38A10

Column: pcbi.1010761.s009.xlsx-Fib_GEMs-V1281
Genes (18): GATAD2B, CLDN5, VPS11, C19orf47, SERPINB3, ZNF668, SMARCC2, PNP, PCNX2, CUL4B, EML4, ATP6V1B2, ZNF394, STX3, ECM1, NUAK2, MYO1F, GPALPP1

Column: pcbi.1010761.s009.xlsx-Fib_GEMs-V1282
Genes (16): PTER, CASC3, GOLGA8Q, RAD1, NAA40, ZNF274, CEP78, ZNF426, TLE1, YPEL4, BCL2L1, PDZD8, EP300, SELENOP, VPS37B, ARK2C

Column: pcbi.1010761.s009.xlsx-Fib_GEMs-V1283
Genes (15): MTMR6, GTF3C1, ICOSLG, PANK3, DMAC2L, PPP6R1, PRR5, SERPINB3, ACSM3, SMARCC2, EPG5, RAPGEF6, RETREG1, CES2, USP33

Column: pcbi.1010761.s009.xlsx-Fib_GEMs-V1284
Genes (19): STXBP5, UHRF2, OTUD5, WRN, SMG7, ZNF517, ZDHHC1, EEIG1, ZNF671, FAM199X, MPZL3, CTBS, TOX2, ZNF251, CLDN7, C12orf60, VPS13D, ZFPM1, GAPT

Column: pcbi.1010761.s009.xlsx-Fib_GEMs-V1285
Genes (17): CEPT1, KBTBD2, IL11RA, ZNF274, CCAR2, IFIT2, ZNF329, ZNF480, EPG5, ASF1A, PPP1R14B, UPF3B, MBD5, PILRA, ZNF585A, PTX3, MRPL10

Column: pcbi.1010761.s009.xlsx-Fib_GEMs-V1286
Genes (18): THAP2, MAL2, TCOF1, TLK1, PHLDA1, CNNM2, TSPAN4, TNFSF12, COLEC12, SH3YL1, PPTC7, AGTPBP1, CYSRT1, VPS53, ZNF800, NLK, STRBP, NOMO1

Column: pcbi.1010761.s009.xlsx-Fib_GEMs-V1287
Genes (16): KCTD18, IRAK4, HUWE1, VWF, NID1, AP3S2, NAF1, NUP43, ZNF384, CD14, SUPT20H, HMBOX1, SYP, MSRB1, ACSS1, KLK6

Column: pcbi.1010761.s009.xlsx-Fib_GEMs-V1288
Genes (16): ATP6V1E2, SLC43A1, TMTC2, KLHL26, SLC49A3, AVL9, C12orf60, CTDSPL2, MON2, PRKD3, ZNF587B, GPR162, RFESD, DRAM1, CFD, GPD1L

Column: pcbi.1010761.s009.xlsx-Fib_GEMs-V1289
Genes (16): THEM4, BCAS1, EGR2, GLCCI1, TCFL5, MON2, SC5D, ALDH5A1, RGS18, CD79B, MAN2C1, SFN, ZNF678, KRT17, ANGPTL4, LMBRD2

Column: pcbi.1010761.s009.xlsx-Fib_GEMs-V1290
Genes (16): GARIN2, TMEM260, KLHL28, TTC13, C15orf40, THAP1, ABR, MPRIP, SLC51A, ZNF420, CLEC14A, CNTRL, DDHD1, USP20, ARHGEF2, TRAPPC11

Column: pcbi.1010761.s009.xlsx-Fib_GEMs-V1291
Genes (14): DDX10, RBM12, NPLOC4, CYB5R1, KDM3A, VMAC, ZFP14, ANKRD17, HIPK2, NAIF1, ACACB, KICS2, MAN2C1, H2AC8

Column: pcbi.1010761.s009.xlsx-Fib_GEMs-V1292
Genes (16): CKLF, GGA2, KIF3A, GCNT2, USP35, VRK3, RAD51B, PRRT3, SORBS2, SLK, TTL, ZNF281, BCDIN3D, HOXB3, SYT11, GPANK1

Column: pcbi.1010761.s009.xlsx-Fib_GEMs-V1293
Genes (17): ENPP4, SPRR2A, SPTLC2, XPC, HELQ, CYTH3, PGPEP1, TLR5, PI4KB, OAS2, SETD1B, MRE11, E2F5, RBSN, EGFL7, TDRD3, MAVS

Column: pcbi.1010761.s009.xlsx-Fib_GEMs-V1294
Genes (16): GBP3, C18orf32, RNASEL, TNRC6C, MKNK2, KREMEN2, C6orf47, TRIM13, ZNF200, PTGER4, ZNF595, SIDT2, IGF2R, PTPN22, DDX51, PTGR3

Column: pcbi.1010761.s009.xlsx-Fib_GEMs-V1295
Genes (17): USP49, STN1, MAP3K7, FCSK, SERPINB5, KAT6A, NPIPB5, MLLT10, HS3ST1, RNF141, NOL9, RAPGEF6, PIGB, UBE3D, NBPF14, ZNF502, CCDC136

Column: pcbi.1010761.s009.xlsx-Fib_GEMs-V1296
Genes (17): CD72, SBNO1, UTY, ZNF414, ARL14EP, OAS2, ZNF561, PNPT1, PURB, CSF2RB, TC2N, CUL9, MAP1A, TTC9, ZNF770, TBC1D31, DDIT3
